Paper: PMC9971904 (part 2 of 2)
Gene lists read by software from the paper's tables and supplementary files (Rummagene). Names were converted to human gene symbols, whatever the organism studied; row order is not kept.

Column: mmc2.xlsx-AxlDC_AZTNVP_vs_AxlDC_mock-gene_name
Caption: differentially expressed genes (DEGs), respectively, when compared with mock controls (Figures 1C, S1C, and **Table S1**)  Table S1. DEGs of primary DC exposed to HIV-1, related to Figure 1
Genes (814): ABCA6, ABCB4, ABCD2, ABCG1, ABHD11, ABHD17C, ABI3, ABTB2, ACBD4, ACCS, ACOT11, ACSL1, ACVR1C, ADAMTS14, ADAMTSL4, ADAR, ADGRE2, ADGRG5, ADM2, ADORA2B, ADORA3, AGRN, AGTRAP, AIF1, AIRE, AK4, AKT2, ALOX15B, AMBRA1, AMIGO2, AMOTL1, ANKFY1, ANKH, ANKRD33B, ANO5, ANXA1, AOAH, APOBEC3H, APOL1, AQP3, ARG2, ARHGAP18, ARHGAP22, ARHGAP9, ARHGEF39, ARID5A, ARID5B, ARL6IP5, ASCL4, ASGR1, ASGR2, ASPNAT, ATG2B, ATP10A, ATP6V0B, ATP8A1, ATXN7, AUTS2, AVPI1, B3GALNT1, B4GALNT1, BAHCC1, BANK1, BATF2, BCL2A1, BCL2L11, BCL2L13, BCL2L14, BCL9L, BEX2, BEX3, BIRC5, BLNK, BLTP3A, BLVRB, BMAL2, BRPF3, BSPRY, BST2, BTN3A3, C12orf57, C17orf67, C19orf81, C4orf46, CA11, CA2, CACNA2D4, CALM2, CAMK1, CARMIL2, CASK, CASP7, CASZ1, CATSPER1, CBLN3, CCDC102A, CCDC107, CCDC134, CCDC24, CCDC28B, CCDC62, CCDC8, CCL17, CCND1, CCND2, CCND3, CCNJ, CCR10, CCR7, CCSER1, CD14, CD19, CD200R1, CD207, CD22, CD274, CD300C, CD300E, CD300LG, CD33, CD36, CD38, CD52, CD70, CD72, CD74, CD8A, CD8B, CD9, CDCA5, CDCP1, CDK14, CDK18, CDR2L, CDYL2, CEACAM1, CEBPD, CEP112, CERKL, CERS1, CERS4, CERS6, CES1, CFD, CGN, CHML, CHPF, CHRNE, CHST12, CHST2, CIMAP1B, CKAP4, CKB, CKS1B, CLCF1, CLCN4, CLDND1, CLEC10A, CLEC12A, CLEC1A, CLEC4A, CLEC4F, CLEC7A, CLIC3, CMPK2, CMTR1, CNP, CNTNAP1, COL23A1, COL9A2, COX16, CPEB2, CPNE5, CPQ, CSF1R, CSRP2, CST7, CSTA, CTTN, CXCR1, CXCR2, CYB5B, CYP19A1, CYP2E1, CYP7B1, CYYR1, DAB2, DACT3, DBF4B, DBN1, DBNDD2, DCAKD, DDIT3, DDR1, DDX60, DDX60L, DENND5A, DEPTOR, DHFR, DHX58, DKK4, DLG3, DMD, DMPK, DNAJC5B, DNAJC6, DOK2, DOK3, DOK4, DRC8, DSG2, DTNA, DTX3L, DTX4, DUSP2, DUSP23, DUSP5, DZIP1L, E2F1, ECE1, ECM1, EDN1, EFCAB11, EIF2AK2, ELAVL4, ELOVL7, EMP1, ENC1, ENDOD1, ENDOG, ENPP2, ENPP4, ENTPD5, EPHX1, EPS8, EPSTI1, ERAP1, ERP27, ETS1, ETV7, EVI2A, EXO1, EXTL2, FAM114A1, FAM13A, FAM20C, FAM227B, FAM234B, FBLN2, FBXL8, FBXO27, FCER1A, FCER1G, FCGR2C, FCGRT, FCHSD2, FCRL6, FHL2, FILIP1L, FKBP9, FKRP, FLNB, FLT1, FLT3, FOS, FOXD4L3, FRMD4B, FSCN1, FUT4, FXN, FXYD2, FYN, FZD9, GADD45A, GADD45B, GADD45GIP1, GALM, GALNT2, GAS2L1, GAS2L3, GATA3, GBP4, GCH1, GEN1, GGN, GHRL, GLA, GLIPR1, GLT1D1, GLUL, GMPR, GNA11, GNG8, GNS, GPD1, GPNMB, GPR15, GPR157, GPR180, GPR84, GPSM1, GPT, GPX3, GRAMD1B, GRINA, GRK3, GSN, GTPBP1, GYS1, H6PD, HAMP, HAPLN3, HBEGF, HELZ2, HERC5, HERC6, HES4, HESX1, HIP1, HIP1R, HIRA, HLA-DMA, HLA-DMB, HLA-DPA1, HLA-DPB1, HLA-DQA1, HLA-DQB1, HLA-DRA, HLA-DRB1, HLA-DRB5, HLX, HMSD, HNMT, HNRNPLL, HOMER3, HOPX, HPCAL1, HS3ST1, HSF4, HSH2D, HTR7, HYAL3, ID3, IER5, IFI35, IFI44, IFI44L, IFI6, IFIH1, IFIT1, IFIT2, IFIT3, IFIT5, IFNLR1, IGFBP4, IGSF3, IGSF8, IKBIP, IKZF4, IL15RA, IL1R1, IL1R2, IL1RAP, IL21R, IL36R, ILDR1, INPP1, INSIG1, IPCEF1, IRF1, IRF7, IRF9, ISG15, ISG20, ISYNA1, ITGA1, ITGA2B, ITGAX, ITGB8, ITPRIPL2, JADE2, JADE3, JAK3, JRK, JUP, KANK2, KCNE3, KCNK13, KCNK5, KCNN1, KCNN4, KDELR3, KDR, KIAA0040, KIF1B, KIF1C, KIF7, KLF3, KLF4, KLHDC7B, KSR1, LAD1, LAG3, LAMP1, LAMP3, LAP3, LAYN, LBH, LDLRAD3, LGALS3BP, LGALS9, LIF, LIMS2, LMCD1, LMNB2, LONRF2, LPAR5, LPCAT2, LRP1, LRRC3, LRRC61, LSR, LST1, LY6E, LY75, LYRM9, LYZ, MAGIX, MAML2, MAOA, MAP3K14, MAP4K4, MAPK11, MAPK13, MAPK8, MARCKS, MAST4, MASTL, MCTP1, MDK, MGLL, MGST1, MKKS, MLKL, MMP14, MMP19, MOCOS, MOV10, MPEG1, MPP3, MRM2, MS4A6A, MSI2, MT2A, MTFMT, MTMR11, MTMR4, MVB12B, MX1, MX2, MXI1, MYBPC2, MYCBP, MYH14, MYO1G, MYO7B, MYRF, MYRFL, NAB2, NACAD, NAGS, NANOS1, NCF1, NCF2, NCK2, NCOA7, NCR3, NDE1, NDRG2, NDST1, NECTIN1, NEDD4L, NEK8, NEXN, NFE2, NFIX, NFKB1, NFKB2, NLRC5, NPL, NR1H3, NRGN, NSUN7, NTNG2, NUAK2, NUBP1, NUDT1, NUMBL, NXPH3, OAS1, OAS2, OAS3, OASL, OGT, OPHN1, OPRL1, ORMDL3, OSBPL1A, OSBPL7, OSM, OXT, P2RX5, PACSIN3, PALM3, PARP10, PARP12, PARP14, PARP9, PAWR, PCOLCE, PCSK1N, PDE7A, PDLIM7, PDZD7, PHC1, PHLDA2, PHOSPHO1, PI4K2B, PID1, PIK3R3, PIM3, PIPOX, PITX1, PKIB, PKN3, PLA1A, PLAUR, PLCD3, PLEK2, PLEKHG1, PLEKHG3, PLEKHG6, PLEKHH1, PLEKHH3, PLPP7, PLXND1, PMFBP1, PML, PNMA1, PNOC, PNP, PNPT1, PPFIBP1, PPM1N, PRCP, PRDM11, PRDM8, PRELID1, PRKCE, PRKCZ, PROB1, PROC, PRR5L, PRRT3, PSMC3IP, PSRC1, PTGDR2, PTGDS, PTGIR, PTGS1, PTK7, PTPN12, PTPN6, PTPRE, QTGAL, RAB24, RAB32, RAB33A, RAB3D, RABGAP1L, RAC3, RANGAP1, RASAL1, RASAL2, RASGRP4, RASSF4, RBCK1, RBFOX2, RBPJ, RCAN1, RCN1, RECQL5, REEP2, RELB, REPIN1, RFFL, RGCC, RGS12, RGS18, RHBDF2, RHBDL3, RIGI, RIMKLB, RIMS3, RIN2, RNASE1, RND2, RNF149, RNF19B, RNF207, RNF213, RNF24, RNF43, ROBO1, RPL39L, RPP25, RRAS2, RSAD2, RTN1, RTN4RL2, RTP4, RYR1, S100A10, S100A12, S100A14, S100A3, S100A4, S100A8, S100A9, S100B, S1PR1, SAMD4A, SAMD9, SAMD9L, SBK1, SCAMP5, SCARB2, SDCBP, SEC14L1, SELENOM, SEMA4F, SEMA7A, SERPINB9, SERPINF1, SGK1, SGMS2, SH2D3A, SH3BGRL3, SHISA4, SIGLEC10, SIGLEC7, SIGLEC9, SIRPB2, SIT1, SLA, SLAIN1, SLAMF8, SLAMF9, SLC12A3, SLC15A3, SLC15A4, SLC16A6, SLC16A9, SLC17A9, SLC18B1, SLC25A4, SLC27A3, SLC29A4, SLC2A3, SLC30A4, SLC35F3, SLC36A4, SLC37A1, SLC37A4, SLC38A5, SLC43A2, SLC4A3, SLC6A12, SLC9B2, SLFN12, SLFN5, SLIT1, SMAGP, SMCO4, SMPD2, SMTNL1, SNN, SNTA1, SP140, SPAG4, SPATA24, SPATC1, SPHK1, SPRED2, SRD5A3, SRGAP2, SRGAP2C, ST3GAL5, ST3GAL6, STAB1, STAC, STAT1, STAT2, STAT4, STAT5A, STEAP4, STMN1, SYNPO, SYNPO2, SYTL3, TAF4B, TBC1D13, TBC1D4, TCEA3, TCF7, TCTN3, TDRD7, TEX264, TEX30, TFEC, TGM1, TGM2, TGM3, TGM5, THTPA, TIGAR, TLCD1, TLK2, TLR7, TLR8, TM6SF1, TMBIM4, TMCC3, TMEM140, TMEM158, TMEM204, TMEM268, TMEM45A, TMEM51, TMEM63B, TMEM71, TMEM92, TMOD2, TMPRSS13, TNFAIP2, TNFAIP3, TNFRSF11A, TNFRSF12A, TNFSF13B, TNFSF9, TNNI1, TNNI2, TNS3, TOR1B, TPM2, TPST2, TRAF1, TRAF3IP2, TRAF4, TRAF5, TRAK2, TRANK1, TREM2, TRIB1, TRIM14, TRIM16, TRIM25, TRIM56, TRIM69, TRMT6, TSC22D2, TSC22D3, TSPAN13, TSPAN32, TSPAN33, TSPYL4, TUFT1, UBA7, UBASH3B, UBE2L6, UCP2, UHRF1, UNC5B, UNKL, USP18, UTF1, VAV2, VENTX, VMO1, VSIG4, VSTM4, WEE1, WNT10A, WWC3, XAF1, XPNPEP2, XPO6, XYLB, ZBP1, ZC3H7B, ZDHHC18, ZDHHC21, ZER1, ZFTA, ZFYVE26, ZKSCAN8, ZNF107, ZNF565, ZNF620, ZNF714, ZNF782, ZNF827, ZNF93, ZNFX1

Column: mmc2.xlsx-cDC2_AD8_vs_cDC2_mock-gene_name
Caption: differentially expressed genes (DEGs), respectively, when compared with mock controls (Figures 1C, S1C, and **Table S1**)  Table S1. DEGs of primary DC exposed to HIV-1, related to Figure 1
Genes (19): AKAP12, CHML, CLEC4F, CTTN, IFI6, LILRA2, METTL4, MYH14, NEFM, PACSIN3, PALM3, PCSK1N, RND2, SDSL, SEMA6B, SIGLEC1, TRIM16, TSPAN6, ZBP1

Column: mmc2.xlsx-cDC2_AD8vpx_vs_cDC2_mock-gene_name
Caption: differentially expressed genes (DEGs), respectively, when compared with mock controls (Figures 1C, S1C, and **Table S1**)  Table S1. DEGs of primary DC exposed to HIV-1, related to Figure 1
Genes (536): ABCA3, ABTB2, ACKR3, ACSL1, ACTA2, ADAM33, ADAR, ADARB1, ADGRD1, ADTRP, AEN, AFMID, AGRN, AIFM2, AIG1, AKAP12, AKAP7, ANKRD22, APH1B, APOBEC3A, APOBEC3F, APOBEC3G, APOBEC3H, APOL1, APOL2, APOL6, ARHGAP25, ARHGDIG, ARHGEF3, ARID5A, ARL5B, ARMCX1, ASAH2B, ASPNAT, ATF3, ATF5, ATP10A, ATP2B1, AXL, AZI2, BAG1, BAHCC1, BARD1, BATF2, BAZ1A, BCL2L13, BCL2L14, BCL7A, BEX2, BICDL1, BIRC5, BIVM, BLVRA, BLZF1, BMF, BRIP1, BST2, BTG3, C17orf67, C1orf21, C3AR1, C3orf52, C4orf33, CACNA2D3, CARD11, CASP10, CBLB, CBR1, CCDC163, CCDC8, CCL13, CCL2, CCL3, CCL4, CCL5, CCL8, CCNJ, CCR4, CD163, CD2AP, CD300E, CD38, CD5, CD6, CD69, CD70, CD80, CD82, CDC50A, CDK18, CDKN2C, CDKN2D, CENPV, CETP, CFAP184, CFAP73, CHML, CHMP5, CHST12, CIB2, CIMAP1B, CKB, CLEC4F, CMPK2, CMTR1, CNP, COBLL1, COL9A3, COQ10A, COXFA4L3, CPEB2, CSRNP1, CTTN, CUL1, CXCL10, CXCL11, CYBRD1, DBN1, DBP, DDIT4, DDX59, DDX60, DDX60L, DEPTOR, DESI1, DHX58, DLG3, DNAJA1, DNAJC6, DNASE1L3, DRAM1, DRAP1, DSG2, DTX3L, DUSP2, DUSP5, DYNLT1, DYRK1B, E2F1, EDA2R, EGLN3, EHD4, EIF2AK2, EIF4E3, ELAVL4, ELOVL3, ENDOD1, ENPP1, EPB41L5, EPHA2, EPHB2, EPHX1, EPSTI1, ETV7, EXOC3L1, EXOSC9, EXT1, F3, FAM234B, FAM89A, FANCL, FAS, FBXO27, FDXR, FECH, FILIP1L, FOSL1, FOXC1, FOXD4L1, FOXD4L3, FOXO4, FRAT1, FRAT2, GAPT, GAREM1, GBP1, GBP4, GBP5, GCH1, GIMAP4, GLT1D1, GMPR, GNB4, GPBAR1, GPR15, GPR180, GPT2, GPX3, GRB10, GRHL1, GRIP1, GTPBP1, GTPBP2, HAPLN3, HBEGF, HDX, HELZ2, HERC5, HERC6, HES1, HES4, HESX1, HLA-F, HPSE, HSH2D, IFI16, IFI27, IFI35, IFI44, IFI44L, IFI6, IFIH1, IFIT1, IFIT2, IFIT3, IFIT5, IFITM1, IFITM2, IFITM3, IFNLR1, IFT56, IGFBP4, IKBKE, IL12RB1, IL13RA1, IL15RA, IL18RAP, IL1R1, IL1RN, IL27, IL4I1, IL7, ILDR1, IRF1, IRF7, IRF8, IRF9, ISCA1, ISG15, ISG20, JUP, KALRN, KCNK17, KCTD14, KIF7, KLHDC7B, KLHL24, L3MBTL1, LAG3, LAMP5, LAP3, LGALS3BP, LGALS9, LGMN, LGR4, LILRA1, LILRA2, LILRB1, LILRB4, LIN7B, LRIG1, LRRCC1, LY6E, LYSMD2, LZTFL1, MAFB, MAMSTR, MAPK12, MASTL, MBNL2, MCOLN2, MDK, MDM2, MEFV, MELK, METTL4, MLKL, MOV10, MRNIP, MRPL40, MS4A4A, MT2A, MTMR11, MX1, MX2, MXD4, MXI1, MYBL1, MYBL2, MYD88, MYH14, MYOF, NACAD, NAGK, NAMPT, NAPA, NCALD, NCCRP1, NCOA7, NEFM, NEK8, NEURL3, NEXN, NFE2L3, NFIX, NKAPL, NLRC5, NMI, NPTX1, NR4A2, NT5C3A, NTNG2, OAS1, OAS2, OAS3, OASL, OPTN, OSBPL1A, OSBPL5, OSM, P3H3, PACSIN3, PALM3, PANX1, PARD3, PARP10, PARP11, PARP12, PARP14, PARP15, PARP9, PASK, PATL1, PCOLCE, PCSK1N, PCTP, PDE7A, PDGFRL, PDK4, PERM1, PFKP, PGAP1, PHACTR4, PHF11, PHLDA1, PI4K2B, PIK3IP1, PIM3, PLA1A, PLAC8, PLEKHG6, PLEKHH1, PLEKHN1, PLK2, PLS3, PLSCR1, PMAIP1, PML, PMP22, PNPT1, PNRC1, PPA1, PPM1K, PPP1R14C, PRDM11, PRKCE, PSMA4, PSMB9, PSMC3IP, PSTPIP2, RAB20, RAB38, RAB3B, RABGAP1L, RABGGTA, RANBP3L, RASGEF1B, RBCK1, RBFOX2, RBM43, REEP2, RERE, RGL1, RHBDF2, RHEBL1, RIGI, RIMKLB, RIN2, RMI2, RND2, RNF125, RNF213, RNF43, RSAD2, RTP4, RUMY1, RXFP1, SAMD4A, SAMD9, SAMD9L, SAT1, SBK1, SCARB2, SCLT1, SCN5A, SDSL, SECTM1, SELL, SEMA4F, SERPING1, SGCB, SGK1, SHISA5, SIDT1, SIGLEC1, SIGLEC14, SIRPB1, SLAMF7, SLC15A4, SLC18B1, SLC1A3, SLC25A28, SLC25A4, SLC31A2, SLC35A4, SLC38A5, SLC4A10, SLFN5, SMAD3, SMTNL1, SOCS1, SP100, SP110, SP140, SP140L, SPATA13, SPATS2L, SPHK1, SPIB, SPPL2A, SPTBN1, SRC, SRGAP1, SRGAP2, SRGAP2C, SSB, ST3GAL5, STAMBPL1, STAP1, STAT1, STAT2, STAT4, STK3, STMN1, STX11, STX17, SYTL3, TAP1, TBX1, TCHH, TCN2, TDRD7, TESPA1, TFEC, TGFB2, TGM1, TIGD1, TIPIN, TLK2, TLR10, TLR7, TMEM140, TMEM229B, TMEM67, TMEM98, TMPRSS13, TNFRSF10A, TNFSF10, TNFSF13B, TNFSF15, TNFSF9, TNK2, TOR1B, TRAF3IP2, TRANK1, TREML1, TRIM14, TRIM21, TRIM22, TRIM25, TRIM5, TRIM56, TRIM69, TSPAN6, TTC38, TTC39C, TTC8, TTC9, TUFT1, UBA7, UBE2L6, UBXN7, UCHL1, UNC93B1, USP18, VAMP5, VIPR1, VRK2, VSIG10L, WDR35, WDR90, WNT5B, XAF1, XRN1, YPEL1, YPEL2, YPEL3, ZBP1, ZC3HAV1, ZCCHC2, ZNF100, ZNF385C, ZNF443, ZNF469, ZNF48, ZNF496, ZNF665, ZNF714, ZNF721, ZNF771, ZNF785, ZNF813, ZNF888, ZNFX1, ZNG1B, ZNG1E

Column: mmc2.xlsx-cDC2_AZTNVP_vs_cDC2_mock-gene_name
Caption: differentially expressed genes (DEGs), respectively, when compared with mock controls (Figures 1C, S1C, and **Table S1**)  Table S1. DEGs of primary DC exposed to HIV-1, related to Figure 1
Genes (22): AKAP12, ANXA3, CBR3, CHML, CLEC4F, CMPK2, E2F1, EIF2AK2, KIF7, LAP3, LILRA1, MX1, OAS2, OAS3, PACSIN3, PSMC3IP, SAMD9L, SIGLEC1, STAT1, TCHH, TRIM14, USP9Y

Column: mmc2.xlsx-pDC_AD8_vs_pDC_mock-gene_name
Caption: differentially expressed genes (DEGs), respectively, when compared with mock controls (Figures 1C, S1C, and **Table S1**)  Table S1. DEGs of primary DC exposed to HIV-1, related to Figure 1
Genes (1265): ABCA2, ABCC4, ABCG1, ABHD15, ABTB1, ABTB2, ACHE, ACKR3, ACSF2, ACSL1, ACSS1, ACTN1, ACY3, ADAM15, ADAMTS14, ADAMTSL4, ADAP2, ADAR, ADGRD1, ADGRE1, ADGRE2, ADHFE1, ADM, ADORA1, ADORA3, ADRA2C, AFF3, AFMID, AHRR, AIF1, AIFM2, AIFM3, AJUBA, AKAP12, AKR7A2, AKT2, ALDH1B1, ALOX5, ALOX5AP, AMN, ANGPTL4, ANKH, ANKIB1, ANKRD22, ANKRD28, ANKRD33B, ANKRD6, ANKRD65, ANKS1A, ANO5, ANO8, ANO9, ANPEP, AOC1, AP1M1, AP2B1, APBB1, APCDD1, APOE, APOL1, APOL2, APOL3, APOL6, AQP3, AREG, ARHGAP10, ARHGAP11A, ARHGAP11B, ARHGAP18, ARHGAP22, ARHGAP4, ARHGAP9, ARHGDIB, ARHGEF3, ARHGEF39, ARL4D, ARL5B, ARMCX1, ARRB1, ARRB2, ARRDC2, ARTN, ASAP2, ASB13, ASB2, ASGR2, ASL, ASNS, ASPHD2, ATF3, ATF5, ATG16L2, ATP13A1, ATP1B1, ATP1B2, ATP2B4, ATXN1, ATXN1L, AVEN, AVPI1, AXL, AZI2, B2M, B3GNT2, B3GNT5, B3GNT7, B4GAT1, BACE1, BAIAP2, BAIAP3, BASP1, BATF3, BAZ1A, BBC3, BBS10, BBS2, BCL2, BCL2A1, BCL2L13, BCL2L14, BCL7A, BEST1, BIN1, BIRC5, BIVM, BLVRA, BLZF1, BRCA2, BRI3BP, BRIP1, BST2, BTBD19, BTG3, BTN3A3, C12orf57, C12orf75, C16orf54, C21orf58, C21orf91, C3AR1, C4orf33, CA11, CABYR, CACNA2D4, CADM1, CALCRL, CALHM2, CAMK1, CAMK1D, CAMK2G, CAMSAP1, CAPN2, CAPRIN2, CARD10, CARD9, CARHSP1, CASP4, CASP7, CCDC134, CCDC18, CCDC188, CCDC77, CCDC78, CCDC8, CCL19, CCL3, CCL4, CCL4L2, CCL5, CCND2, CCNYL1, CCR2, CCR4, CCR6, CCR7, CCSER1, CCSER2, CD151, CD1B, CD1E, CD2, CD226, CD274, CD276, CD300A, CD300C, CD300LB, CD320, CD33, CD36, CD38, CD3E, CD40, CD44, CD5, CD52, CD6, CD69, CD72, CD83, CD8A, CD8B, CD9, CD93, CDC42EP4, CDC73, CDCP1, CDH17, CDK14, CDK18, CDK2AP2, CDK5R1, CDKN1C, CDR2, CEACAM1, CEACAM21, CEBPA, CEP15, CERS1, CERS6, CFLAR, CH25H, CHMP5, CHST12, CHST15, CHST7, CIMAP1B, CITED4, CKAP4, CKB, CLCF1, CLCN4, CLEC10A, CLEC11A, CLEC2D, CLEC4A, CLIC2, CLIC5, CLMB, CLN6, CLSTN3, CLU, CMIP, CMPK2, CMTM3, CMTR1, CNP, CNR2, COL23A1, COL6A1, CORO1A, CORO2A, CORO2B, CORO6, COTL1, COX5A, CPAP, CPEB2, CPED1, CPQ, CPVL, CRADD, CRYL1, CRYM, CSF1R, CSF3R, CSRNP1, CSRP2, CST7, CSTF2T, CTDSP1, CTSD, CTSF, CTSH, CTSL, CTSV, CTSW, CTTN, CXCL10, CXCL16, CYP1A1, CYP1B1, CYP2S1, CYP2U1, CYYR1, DAB2, DAGLA, DALRD3, DBF4, DBF4B, DBNDD1, DBP, DCBLD1, DCLK2, DDHD1, DDX60, DDX60L, DENND3, DERL3, DESI1, DHRS3, DHX58, DIRAS1, DLAT, DLG3, DMPK, DNAH1, DNAJB4, DNAJC5B, DNM1, DNMT1, DOCK5, DOK2, DOK3, DORIP1, DPEP2, DPP4, DRAM1, DRAP1, DRC10, DTX3L, DUSP1, DUSP16, DUSP5, DUSP6, DUSP7, DYNLT1, E2F7, ECE1, EDARADD, EDEM1, EEF1A2, EEPD1, EGFL7, EGLN3, EGR1, EHD4, EID2B, EIF2AK2, EIF4EBP1, ELF4, ELL2, ENDOD1, ENDOV, ENPP2, EP400, EPAS1, EPB41L1, EPB41L3, EPHA1, EPHB3, EPHB6, EPSTI1, ERBB3, ERCC1, ESPNL, ETS2, ETV2, ETV5, ETV7, EXD3, EXOSC9, EXPH5, EXT1, EXTL2, F2R, F2RL3, F8, FADS3, FAM111A, FAM13A, FAM20C, FAM216A, FANCE, FANCL, FAS, FBLN2, FBXO2, FCER1A, FCER1G, FCER2, FCGR2A, FCGRT, FCMR, FCN1, FCRLA, FEM1C, FES, FEZ1, FGR, FHL1, FHL3, FIG4, FKTN, FLVCR2, FNBP1L, FOS, FOSB, FOXO1, FRAT1, FRAT2, FRRS1, FRY, FSCN1, FSTL1, FUT4, FUZ, FXYD5, FXYD6, GADD45B, GADD45G, GALNT3, GALNT6, GAMT, GARNL3, GAS2L1, GAS6, GAS7, GATA3, GBP1, GBP2, GBP4, GBP5, GCH1, GCNT2, GDAP1, GDPD5, GEN1, GGT5, GHRL, GIPC3, GJB2, GLT1D1, GMPR, GNA11, GNB1L, GNG7, GNS, GOLGA8A, GOLGA8B, GPC1, GPC5, GPD2, GPNMB, GPR132, GPR146, GPR160, GPR161, GPR171, GPR180, GPR35, GPR68, GPR82, GPRC5C, GPRIN1, GPX1, GPX3, GRAMD1B, GRAMD4, GRK6, GSAP, GSN, GSTA4, GSTM2, GTPBP1, GTPBP3, GYS1, HABP4, HACD1, HACD4, HADH, HAGHL, HAPLN3, HAVCR2, HBEGF, HCST, HDX, HELB, HELZ2, HERC5, HERC6, HES4, HES6, HESX1, HGSNAT, HHEX, HIP1, HIRA, HIVEP2, HIVEP3, HK2, HLA-A, HLA-B, HLA-C, HLA-E, HLA-F, HMOX1, HOMER3, HPCAL1, HPS5, HRH2, HSBP1L1, HSD3B7, HSH2D, HSPA2, HTR7, HYAL3, HYCC1, ICAM1, ICAM5, ID3, IER5L, IFI16, IFI27, IFI35, IFI44, IFI44L, IFI6, IFIH1, IFIT1, IFIT2, IFIT3, IFIT5, IFITM1, IFITM2, IFITM3, IFNA1, IFNA2, IFNB1, IFNL1, IFNL3, IFT122, IFT56, IGFBP4, IGSF3, IGSF9, IKZF2, IL15RA, IL16, IL17RC, IL1R1, IL1R2, IL27RA, IL36G, IL6R, IL7, ILDR1, IMPA2, IMPDH1, INAFM2, INF2, INPP1, INPP5J, INSR, INTS12, IRAK2, IRF4, IRF7, IRF9, IRS2, ISCA1, ISG15, ISG20, ISYNA1, ITGA1, ITGAL, ITGB2, ITGB5, ITPRIPL1, JAG2, JAML, JDP2, JMY, JUN, JUP, KCNC3, KCNH3, KCNJ11, KCNK10, KCNK13, KCNK17, KCNMB1, KCNN4, KCNQ1, KCTD19, KIAA0040, KIF1B, KIF1C, KIF21B, KIF7, KIFC3, KLF7, KLHDC1, KLHDC2, KLHDC7B, KLHL24, KMT5C, KRT18, LACC1, LAG3, LAIR1, LAMA5, LAMP3, LAP3, LAPTM4B, LAPTM5, LAT2, LATS2, LBH, LDLRAP1, LDOC1, LGALS3, LGALS3BP, LGALS9, LGMN, LHFPL2, LILRA4, LILRA5, LILRB2, LIMS2, LINGO3, LMCD1, LONRF2, LPAR5, LPAR6, LPCAT2, LPCAT4, LPIN1, LRP3, LRRC25, LRRC26, LRRC3, LRRC8B, LRTOMT, LST1, LTB, LTB4R, LTBP3, LY6E, LYL1, LYN, LYSMD1, LYZ, MACC1, MACROD1, MAFB, MAFF, MAGEF1, MAL, MAML2, MAML3, MAP1LC3A, MAP2K6, MAP3K21, MAP3K8, MAP7, MAPK12, MAPK13, MAPK3, MARVELD1, MAST3, MASTL, MATK, MBP, MBTD1, MCL1, MCOLN2, MDFIC, MDK, MEGF6, METRN, METRNL, MFN1, MIB2, MICA, MIF4GD, MISP3, MMP11, MMP12, MMP17, MNDA, MOB3B, MOCOS, MOSPD3, MOV10, MPST, MPZL2, MPZL3, MRC1, MRC2, MS4A6A, MS4A7, MSI2, MST1R, MT2A, MX1, MX2, MXD3, MXD4, MXI1, MXRA7, MYC, MYD88, MYH14, MYL11, MYL9, MYLK, MYO1G, MYOF, MYRFL, N4BP1, N4BP3, NAB2, NABP1, NACAD, NAGS, NAMPT, NAPA, NBEAL2, NBPF1, NCCRP1, NCF1, NCF2, NCOA7, NCOR2, NCR3, NDFIP2, NDN, NDUFA9, NECTIN2, NEIL1, NES, NEXN, NFAM1, NFATC1, NFE2, NFKB1, NFKB2, NHERF1, NICOL1, NINJ1, NLRC3, NLRC5, NLRP3, NLRP6, NMB, NMI, NOC3L, NPTX1, NR2F6, NR4A3, NR6A1, NRN1, NSUN7, NT5C3A, NTN1, NTNG2, NUB1, NUDCD1, NUDT16L1, NUDT19, NUDT8, NXT2, NYNRIN, OAF, OAS1, OAS2, OAS3, OASL, OAT, OBSCN, OBSL1, OCSTAMP, OPN3, OTOA, OTUD4, OXCT2, OXT, P2RX1, P2RY10, P3H3, P4HTM, PACSIN3, PAFAH2, PAIP2B, PALD1, PALM3, PANX2, PAPSS2, PARD3, PARD6A, PARP10, PARP12, PARP14, PARP9, PATL2, PCDHGC3, PCGF5, PCNT, PCOLCE, PCSK1N, PCYOX1, PDCD1, PDE4A, PDE6G, PDE7A, PDGFRL, PDK1, PDK4, PDLIM2, PDLIM7, PFKP, PFN2, PGAM1, PGAP1, PGM2L1, PHACTR2, PHACTR4, PHF11, PHLDA3, PHOSPHO1, PI4K2B, PID1, PIK3C2B, PIK3IP1, PIK3R6, PIM1, PIM3, PINK1, PIP5K1B, PIPOX, PITPNC1, PLA2G15, PLAC8, PLAT, PLAU, PLAUR, PLD3, PLD4, PLEKHF1, PLEKHG6, PLSCR1, PLXDC2, PLXNA4, PLXND1, PML, PMP22, PNOC, PNPLA2, PNPT1, POLE, PPA1, PPARD, PPOX, PPP1R13B, PPP1R13L, PPP1R14A, PPP1R14C, PPP1R15A, PPP1R26, PPP2R2A, PRADC1, PRAG1, PRAM1, PRDM1, PRDX2, PRF1, PRKAG2, PRMT9, PROC, PROCR, PRR5L, PRRG4, PSMB9, PSTPIP1, PSTPIP2, PTGER4, PTGS1, PTGS2, PTK2B, PTK6, PTPN12, PTPN20, PTPN7, PUS10, PXDC1, PXDN, PXMP2, PYCR1, QPCT, QSOX1, RAB20, RAB24, RAB26, RAB29, RAB30, RAB33A, RAB37, RAB39B, RAB3A, RAB3B, RAB7B, RABGAP1L, RAMP1, RANBP3L, RARRES2, RASA3, RASAL2, RASD1, RASGRP3, RASL11A, RBCK1, RBFOX2, RBM43, RBMS2, RCBTB2, RCN3, RCSD1, RECQL5, REEP6, REL, RGCC, RGL1, RGL2, RGS1, RGS11, RGS12, RGS14, RGS16, RGS18, RHEBL1, RIGI, RIN1, RIN2, RIN3, RIPK2, RNASE6, RNASET2, RND2, RNF130, RNF144A, RNF144B, RNF166, RNF213, RNF44, RNMT, ROBO1, ROGDI, RPGRIP1, RPS6KA5, RPS6KC1, RSAD2, RTCB, RTN4R, RTP4, RUFY4, RUNX3, RYK, RYR1, S100A4, S100B, S100Z, S1PR4, SAMD9, SAMD9L, SAT1, SCARF1, SCIMP, SCLT1, SCN9A, SCO2, SDK2, SECTM1, SELL, SEMA4F, SERPINB10, SERPINB9, SERPINE1, SERPINE2, SERPINF1, SESN3, SGSH, SH2B2, SH2D4A, SH3BGRL3, SH3RF3, SH3YL1, SHD, SIGIRR, SIGLEC1, SIGLEC14, SIGLEC7, SIGLEC9, SIPA1L2, SIRPB1, SIT1, SIVA1, SKI, SLA, SLAMF1, SLAMF7, SLC15A4, SLC16A9, SLC17A9, SLC18B1, SLC19A1, SLC19A2, SLC1A2, SLC1A3, SLC1A4, SLC20A1, SLC25A29, SLC25A42, SLC27A3, SLC2A3, SLC2A4RG, SLC2A8, SLC33A2, SLC35A4, SLC35E4, SLC37A2, SLC38A5, SLC39A10, SLC39A7, SLC43A3, SLC4A3, SLC4A7, SLC50A1, SLC5A3, SLC9A9, SLC9B2, SLCO3A1, SLCO4A1, SLFN12, SLFN12L, SLFN5, SMC6, SMCO4, SMG7, SMIM24, SMOX, SMTN, SMTNL1, SNAI3, SNRPN, SNX11, SNX30, SNX32, SOCS2, SORT1, SOWAHD, SP100, SP110, SP140, SP140L, SPAG4, SPATS2L, SPECC1, SPHK1, SPIN2B, SPINT1, SPNS2, SPNS3, SPOCK2, SPON2, SRD5A3, SRGAP2, SRGAP2B, SRGAP2C, SSBP4, SSH1, SSH3, SSRP1, ST8SIA4, STAC3, STAP2, STAT1, STAT2, STAT4, STAU2, STMN1, STN1, STX11, STX17, STXBP1, SUCNR1, SUN2, SUOX, SUSD3, SVIL, SWT1, SYCE1L, SYNGR1, SYNJ2, SYNPO, SYTL1, TAP1, TAPBP, TAX1BP3, TBC1D10C, TBX21, TBX6, TBXAS1, TCAF2, TCEA2, TCF7, TCN2, TCP11L1, TDRD7, TEC, TEX30, TFEC, TGFBI, TGM1, THRA, THTPA, TIAM1, TIGD3, TIMP1, TIMP3, TIPE3, TJP2, TLE1, TLK2, TLR2, TLR7, TM6SF1, TMC8, TMCC3, TMEM106A, TMEM134, TMEM140, TMEM143, TMEM150A, TMEM154, TMEM191B, TMEM204, TMEM216, TMEM238, TMEM25, TMEM255A, TMEM267, TMEM268, TMEM51, TMEM52, TMEM63B, TMEM80, TMEM86A, TMOD1, TNFAIP2, TNFAIP6, TNFRSF10C, TNFRSF10D, TNFRSF11B, TNFRSF12A, TNFRSF8, TNFRSF9, TNFSF10, TNFSF12, TNFSF13B, TNFSF18, TNFSF4, TNNI2, TNNT1, TNS1, TOB1, TOR1B, TOX, TPCN1, TPM1, TPM2, TPRN, TPST2, TRAF1, TRAF3IP2, TRAF3IP3, TRAFD1, TRAK2, TRANK1, TREM2, TREML2, TRIB1, TRIB3, TRIM21, TRIM22, TRIM25, TRIM47, TRIM5, TRIM56, TRIM69, TRPM4, TRPS1, TSPAN13, TSPAN32, TSPAN33, TSPAN6, TSPO, TST, TTC24, TTF2, TUBA4A, TUBB2A, TUBB2B, TXN, TYMP, TYSND1, UACA, UBA7, UBE2L6, UBXN11, UBXN6, UHRF1, ULK1, ULK2, UNC5B, UPK3A, USP18, USP25, USP28, VAMP5, VASH1, VCPIP1, VPS37B, VRK2, VSIG10, VSIG4, VSIR, VWA1, WBP1, WDFY1, WDR54, WNT5B, XAF1, XIRP1, XPNPEP2, XPO6, XRN1, YBX3, YEATS2, YPEL2, YPEL3, ZBP1, ZBTB32, ZBTB43, ZCCHC2, ZDHHC14, ZDHHC8, ZFAND2B, ZFP36L2, ZFPM2, ZFYVE26, ZFYVE28, ZMIZ1, ZNF107, ZNF248, ZNF273, ZNF280C, ZNF385C, ZNF443, ZNF618, ZNF620, ZNF792, ZNF821, ZNFX1, ZSCAN31
